Source: Rummagene, which extracts columns of genes from supplementary tables. Genes are given as human symbols even where the study used another organism, and not in the table's order.

Genes (177): ACTL6A ACTR10 AHSA1 AKAP9 ALKBH5 API5 APTX ARID1A ATF2 ATP5MC3 BAG1 BANF1 BAZ1A BAZ1B BCL2 BCL7A BNIP1 C1D CAND1 CAPZA2 CCT5 CHD7 CLK1 COPE COX6B1 CPSF7 CREBBP CSDE1 CTCF CWC15 CWC22 CWC25 DARS1 DCAF6 DCTN4 DCTN5 DDA1 DDB2 DDX3X DDX6 DERL1 DHX15 DNAJA1 DNAJB1 DNAJB6 DNM2 DPF2 DRG1 DYNC1LI1 DYNC1LI2 DYNLL1 EIF2B5 EIF2S3 EIF3B EIF3F EIF3K ELP2 ERCC1 ERCC3 ERCC8 ETFB EXOSC3 FEN1 FH FIP1L1 GALNT1 GALNT2 GOSR1 GOSR2 GTF2B GTF2H1 H2AJ H2AZ1 H4C3 HADHA HIKESHI HMGN1 HNRNPUL1 HSF1 HSPA8 HSPH1 HUS1 IGBP1 INO80 IPO8 IQGAP1 KARS1 KDM5C KIF5B KRAS LDHB LIG4 LSM2 LUC7L3 MAP3K3 MEPCE METTL3 MLH1 NCOA6 NCOR2 NDUFB6 NSMCE2 NUP37 NUP50 OLA1 PCBP1 PFDN2 PGAM1 PIAS2 POLR2G PPARA PPID PPIL1 PPP1CA PPP2R5D PPP4C PPP4R1 PRKCB PRPF18 PRPF38A PTGES3 PTPN1 PUF60 PUM2 QKI RAB1B RAC1 RANGAP1 RBM39 RCOR1 RECQL RIPK1 RPN1 RTRAF SEC16A SETDB1 SHMT2 SMARCA2 SMARCB1 SMARCC1 SMARCD1 SMARCD2 SND1 SNUPN SNX5 SORT1 SOS1 SREK1 SRPK2 SRSF11 SS18L1 STAT1 STOML2 SURF4 SYNCRIP TALDO1 TLN1 TMED2 TOP1 TOX4 TRAK1 TRAP1 TRAPPC6B U2SURP UBE2G2 UBE2H UBE2J2 UBE2R2 UBXN4 USP7 VAMP8 VARS1 VDAC2 XPO1 YKT6 YTHDF1 ZC3HAV1
Column: Table_1.xlsx-Table_S5-Unnamed_26
Caption: Atlas (CGGA, http://www.cgga.org.cn/) websites. A summary description of included scRNA-seq datasets is provided in **Supplementary Table S2**  Click here for additional data file

Genes (50): AATF ABT1 BMS1 BOP1 BRIX1 DDX21 DDX50 DDX54 DDX55 DDX59 DIMT1 DKC1 DNTTIP2 GNL1 GNL3 KRI1 KRR1 LYAR MPHOSPH10 MRTO4 MTREX NHP2 NOC4L NOP53 NOP56 NOP58 NSA2 NSUN3 PAK1IP1 POLR1A POLR1F PPAN RBM19 RBM28 RBM34 RIOK2 RPF1 RPF2 RRP8 RSL1D1 SDAD1 TBL3 TRMT1 TRMT11 TRMT2A TRMT6 UTP14A WDR3 WDR46 WDR74
Column: Table_1.xlsx-Table_S5-Unnamed_28
Caption: Atlas (CGGA, http://www.cgga.org.cn/) websites. A summary description of included scRNA-seq datasets is provided in **Supplementary Table S2**  Click here for additional data file

Genes (182): AAAS AHCY AIMP1 ALDOA AP1B1 AP1G1 AP1M1 ARCN1 ATAD2B ATG7 BCLAF3 BET1 BET1L BUD13 CASC3 CCT2 CCT8 CDC34 CDK8 COMMD3 COMMD4 COMMD5 COMMD8 COP1 COPB1 COPE COPS4 COPS6 COPS7A COPS8 CPD CRNKL1 CUL4A CWC22 CWC25 DCAF10 DCAF11 DCUN1D1 DCUN1D4 DCUN1D5 DDX20 DDX46 DHX16 DHX38 DMAP1 ECPAS EIF2S2 EIF3E EIF3G FAM120B FBXL7 FEN1 FRG1 FYTTD1 GAK GEMIN2 GOSR2 GTF2H1 HAVCR2 HDAC4 HMGN1 HNRNPC HSPA14 HSPA4 HSPBP1 IARS1 IMPDH2 ING3 IPO5 KANSL1 KANSL2 KANSL3 KAT8 MEAF6 MED1 MED17 MED19 MED22 MED24 MED27 MED29 MED30 MED6 MED9 MFAP1 MNAT1 MSH6 MYSM1 NAPG NCOA2 NCOR2 NOTCH4 NUDC NUMB NUP133 NUP153 NUP188 NUP205 NUP214 NUP35 NUP42 NUP98 OAZ1 PAPOLA PHAX PICALM PLRG1 PRPF39 PSMA1 PSMB2 PSMB7 PSMC5 PSMD2 PSMD7 PSMD9 PSME4 RAD23A RAE1 RAN RANGAP1 RBBP5 RBPJ RNPS1 RPAP2 RPLP1 RPRD1A RPRD1B SEC22B SEH1L SF3A3 SF3B4 SNAP23 SNAP47 SNAPC2 SNAPIN SNRNP200 SNRNP40 SNRPA SNRPA1 SNUPN SNX2 SNX5 SORT1 SPRED2 SRSF4 STX18 STX2 STX6 STXBP1 SYF2 TAF12 TAF7 TAF9B TBL1X TBPL1 TFRC THOC2 THOC3 THOC5 TOP1 TXNRD1 UBA6 UBE2E3 UBE2F UBE2J2 UBE2L6 UBE2Q1 UBE2Q2 UBE2V2 UBE2W UCHL5 USP7 VAMP2 VAMP3 VAMP4 VCP VPS45 WDR33 XPOT YEATS4 YIPF6 YKT6
Column: Table_1.xlsx-Table_S5-Unnamed_30
Caption: Atlas (CGGA, http://www.cgga.org.cn/) websites. A summary description of included scRNA-seq datasets is provided in **Supplementary Table S2**  Click here for additional data file

Genes (40): AURKAIP1 CCT6A DAP3 DROSHA EIF3A EIF3B EIF3I EIF3M EXOSC3 GAR1 GFM1 MRPL22 MRPL3 MRPL35 MRPL37 MRPL39 MRPL43 MRPL53 MRPS10 MRPS15 MRPS18B MRPS25 MRPS26 MRPS5 MRPS6 MRRF NSUN5 POLR3D PRMT2 PRMT3 PSMD1 PSMD12 RPL5 RPL7L1 SPOUT1 TCP1 TNPO1 WDR6 ZNF593 ZNF622
Column: Table_1.xlsx-Table_S5-Unnamed_32
Caption: Atlas (CGGA, http://www.cgga.org.cn/) websites. A summary description of included scRNA-seq datasets is provided in **Supplementary Table S2**  Click here for additional data file

Paper: PMC9086907 (part 3 of 3)
